Paper: PMC4794862
Source: Rummagene, which extracts columns of genes from supplementary tables. Genes are given as human symbols even where the study used another organism, and not in the table's order.

Column: 12864_2016_2578_MOESM2_ESM.docx-0-Symbol
Genes (41): COL1A2 HBD HSD3B2 MAST3 DNAJB9 MGP DERL2 EZR RIGI FBLN1 HSPA5 SREBF1 TCEA3 NUS1 GPBAR1 DNAJB11 FADS1 TMEM45A FKBP9 SPARC RPS27 HERPUD1 SELENOK SEMA4B CCDC134 PARVG MX2 COL1A1 THAP5 MANF KRT7 DDIT3 PPP1R1B PI16 HNF1B BCORL1 TMEM220 MIS12 ARHGAP30 CBX4 SNRNP27
